Paper: PMC8431942
Source: Rummagene, which extracts columns of genes from supplementary tables. Genes are given as human symbols even where the study used another organism, and not in the table's order.

Column: 12889_2021_11698_MOESM1_ESM.docx-3-Search
Caption: and Baidu Scholar (Chinese) were searched. The search time frame was set from January **1**  Additional file 1. Searching strategies and results
Genes (17): RPS26, RPS24, RPS29, RPS17, RPS15, RPS18, RPS19, RPS5, RPS23, RPS16, RPS20, RPS28, PSMD1, RPS25, RPS21, RPS27, RPS13
